Paper: PMC8069107
Gene lists read by software from the paper's tables and supplementary files (Rummagene). Names were converted to human gene symbols, whatever the organism studied; row order is not kept.

Column: ijms-22-03961.nxml--Primer_Name
Caption: 2−ΔΔCT method. Primers used were designed using NCBI primer blast and are listed in **Table 3**  Primer sequences used for qRT-PCRmiR-210-3pU48U6ITGA1PECAM1CDH5HLA-GIL1BCXCL8CXCL1CDX2CYC1
Genes (9): IL1B, ITGA1, CYC1, CXCL8, CXCL1, CDH5, PECAM1, HLA-G, CDX2
